Paper: PMC6048689
Source: Rummagene, which extracts columns of genes from supplementary tables. Genes are given as human symbols even where the study used another organism, and not in the table's order.

Column: mmc2.xlsx-all_data-Human_ortholog; mmc2.xlsx-time_point_averaged-Human_ortholog; mmc2.xlsx-Netrin_BDNF_Sema_averaged-Human_ortholog
Caption: et al., 2014. SP3-MS (mass spectrometry) analysis identified more than 1,000 proteins (Figure 1D; **Table S3**)  Table S3. Basal and Cue-Induced Nascent Axonal Proteomes, Related to Figures 1–7
Genes (1084): AARS1 ABCA4 ABCD3 ABCE1 ABCF3 ABHD14B ABHD17C ACAA2 ACAD9 ACADL ACADS ACAT1 ACO1 ACO2 ACSL1 ACTG1 ACTN1 ACTN4 ACTR1A ACTR3 ACTRT2 ADSS2 AFDN AGL AHSA1 AIMP1 AK2 AKAP12 AKR1A1 AKR1B10 AKR7L AKT1 ALCAM ALDH16A1 ALDH18A1 ALDH1A2 ALDH2 ALDH3A1 ALDH6A1 ALDH7A1 ALDH9A1 ALDOA ALOX15B AMDHD1 AMPH ANKRD13A ANP32B ANP32D ANP32E ANXA1 ANXA3 ANXA4 ANXA5 ANXA6 ANXA7 AOC2 AP1B1 AP1M1 AP2B1 AP2M1 AP2S1 APEX1 APLP1 APLP2 APOA1 APOO ARCN1 ARHGAP18 ARHGAP35 ARHGDIG ARIH2 ARPC1A ARPC4 ARRB1 ASAH1 ASL ASPH ASTL ATG3 ATIC ATL2 ATP1A1 ATP1A2 ATP1A3 ATP1B1 ATP1B3 ATP2B2 ATP5F1A ATP5F1B ATP5F1C ATP5F1D ATP5IF1 ATP5PB ATP5PD ATP5PF ATP6AP2 ATP6V0A1 ATP6V0D1 ATP6V1A ATP6V1B2 ATP6V1C1 ATP6V1E1 ATP6V1G1 ATP6V1G3 ATP6V1H B4GALNT1 BASP1 BBS9 BCAM BCAP31 BCAR1 BCAS2 BCAT2 BCCIP BCO2 BCS1L BDH2 BGN BHMT2 BIN1 BLM BLMH BMP3 BMP7 BOC BOD1L2 BOLA2B BTF3 BTF3L4 BZW1 C1QTNF4 C7 C9 CACYBP CADM1 CADM3 CADM4 CADPS CALU CAMKV CAND1 CANX CAP2 CAPN2 CAPN3 CAPN5 CAPZA1 CAPZA2 CARS1 CASK CASP3 CASP6 CAVIN1 CBLN4 CCDC6 CCDC88C CCT2 CCT3 CCT5 CCT6B CCT8 CD63 CD81 CD9 CDC37 CDC42 CDC42BPB CDC50A CDH1 CDH11 CDH20 CDH4 CDHR1 CENPE CEP120 CFAP36 CFP CGA CHCHD7 CHGA CHMP4B CHORDC1 CIAPIN1 CISD1 CKAP4 CLNS1A CLSTN3 CLTA CLTB CLTC CLVS1 CMPK1 CNDP2 CNN3 CNPY1 CNRIP1 CNTN1 CNTN4 COL18A1 COL1A1 COL1A2 COL2A1 COL3A1 COL6A1 COL6A2 COL9A2 COPA COPB1 COPB2 COPE COPG1 COPS3 COPS4 COPS5 CORO1C COTL1 COX5A COX5B COX6A2 COX6B2 CPA6 CPE CPLX1 CPN1 CPNE1 CPSF3 CPT2 CPVL CRB2 CRMP1 CRYBA1 CRYBA2 CRYBA4 CRYBB1 CRYGD CRYZL1 CS CSDC2 CSDE1 CSE1L CSNK2A2 CSNK2B CSRP2 CST3 CTBP2 CTBS CTH CTSA CTSB CTSC CTSV CTSZ CTTN CUL5 CXADR CXCL14 CYB5A CYB5R3 CYFIP2 DAG1 DARS1 DBN1 DCN DCTN1 DCTN4 DCTN5 DCTN6 DDAH1 DDB1 DDI2 DDOST DDX1 DDX19A DDX6 DECR2 DENR DHDH DHRS12 DHTKD1 DHX15 DHX9 DKK3 DLD DLST DNPEP DOHH DPP10 DPP3 DPP4 DPP8 DPP9 DPYSL2 DPYSL4 DTYMK DYNC1I2 DYNLL2 DYNLRB1 ECH1 ECI1 ECPAS EEF2 EFHD1 EGFL6 EIF1AD EIF1AY EIF1B EIF2A EIF2B1 EIF2B2 EIF2S1 EIF2S3 EIF3A EIF3B EIF3D EIF3H EIF3I EIF3J EIF3K EIF3L EIF3M EIF4E EIF4EBP2 EIF5A2 ELOB ELOC EMC1 EMILIN2 EML1 EML2 EML4 ENO1 ENY2 EPB41L3 EPRS1 EPYC ERH ERMP1 ERO1A ETF1 ETFB ETFDH EXOC5 EXOG EXOSC4 EXOSC7 F7 FABP3 FABP4 FABP5 FABP7 FAH FBLN1 FBP1 FBXL3 FERMT2 FGA FGL1 FKBP10 FKBP4 FLAD1 FLOT2 FN1 FNTA FNTB FRRS1 FSCN1 FSTL1 FSTL3 FTCD FUBP1 G3BP1 G3BP2 G6PD GABARAPL2 GABBR1 GALC GALNT1 GALNT16 GANAB GAP43 GAPDH GART GAS6 GBE1 GCA GCDH GDI1 GET3 GGH GHITM GLA GLOD4 GLRX GLRX3 GLUD2 GM2A GMFB GNA13 GNAI1 GNAQ GNAT1 GNAT2 GNG2 GNPDA1 GNPDA2 GOT1 GOT2 GPD1L GPI GPM6A GPX4 GRN GRPEL1 GRWD1 GSN GSPT2 GSTT2 GYG1 HABP4 HACL1 HADH HADHA HADHB HAGH HAPLN3 HBE1 HBZ HCCS HGS HIBCH HIF1AN HINT1 HM13 HMGB1 HMGB3 HNRNPA1L2 HNRNPAB HNRNPCL2 HNRNPH2 HNRNPH3 HNRNPK HSD17B10 HSDL2 HSP90AB1 HSP90B1 HSPA1L HSPA4 HSPA5 HSPD1 HSPE1 HSPH1 HTRA1 HYOU1 HYPK IARS1 IDH1 IDH2 IDH3A IDH3B IDH3G IFI30 IFT43 IGFBP2 IGFBP5 IKBKG ILF2 IMPDH1 INA INHBC INPP5A IPO9 ISOC1 IST1 ISY1 ITGBL1 ITLN1 ITM2A ITM2B KARS1 KATNAL2 KAZALD1 KCP KCTD12 KDSR KIF18B KIF19 KIFAP3 KRT12 KRT19 KRT6B L1CAM LAMB2 LAP3 LARP1 LARP6 LARS1 LASP1 LCAT LCP1 LDHAL6B LFNG LGALS3 LGMN LIN7C LIPA LIPG LMBRD2 LMNA LMO7 LOX LOXL1 LOXL2 LPP LSAMP LSM2 LSM4 LSM8 LSP1 LTA4H LUM LYPLA2 LZTFL1 MAGOHB MAN1A2 MAN2A2 MAN2C1 MAP2K1 MAPK1 MARCKS MARCKSL1 MCCC1 MCCC2 MCM2 MDH1 MDH2 MED23 MEMO1 MESD METRNL MFGE8 MGST3 MICOS10-NBL1 MMP3 MMP7 MOB4 MPHOSPH6 MPP1 MSANTD3-TMEFF1 MT-ATP6 MTAP MTCH2 MTHFD1 MTPN MTURN MVP MYEF2 MYH10 MYL11 MYL12A MYL2 MYL9 NAA10 NACAD NANS NAPG NAPSA NARS1 NASP NCALD NCKAP1 NCOR1 NDNF NDRG2 NDRG4 NDUFA10 NDUFA8 NDUFAB1 NDUFB10 NDUFB3 NDUFB5 NDUFB7 NDUFS1 NDUFS2 NDUFS4 NDUFS5 NDUFS6 NDUFS8 NDUFV1 NECAP2 NELL2 NHERF1 NIBAN2 NID2 NKAIN1 NMT1 NMT2 NNT NOMO3 NOTCH1 NPM2 NPM3 NPTX1 NQO1 NRBP1 NRCAM NRP1 NRP2 NSF NT5C2 NT5DC1 NUCB1 NUCLEOLIN NUDC NUDCD1 NUP155 NUP205 NUP43 NUP85 NUP93 OAF ODAD1 OGDH OGDHL OGN OGT OLFM2 OLFM4 OLFML3 OSCP1 OSTF1 OTOG P3H1 P3H4 P4HB PAAF1 PACSIN1 PADI2 PAFAH1B1 PAICS PALM PC PCCA PCDH8 PCNA PCSK5 PCYT2 PDAP1 PDCD10 PDCD5 PDCL3 PDIA3 PDIA4 PDLIM1 PDP1 PENK PFKM PFN1 PFN2 PGAM4 PGD PGK2 PGM2L1 PGM3 PGRMC1 PHB1 PHB2 PHF10 PHF5A PHGDH PHPT1 PHYHIPL PI4KA PIAS2 PIN4 PIP4K2C PIP4P1 PITRM1 PKM PLAA PLD3 PLOD3 PLP2 PLS3 PLSCR2 PLSCR3 PLTP PMEL PMM2 PNLIPRP2 POLE4 POLR2B POLR2C POLR2D POLR2E POLR2G POLR2H PPA1 PPAT PPFIA1 PPIB PPID PPIE PPM1B PPM1G PPP1CB PPP1R11 PPP1R13L PPP1R2B PPP2R2D PPP2R5E PPP3CC PPP4C PPP6C PRDX1 PRDX3 PRDX5 PRIM1 PRKCSH PRNP PRPF19 PRPF8 PRPH PRPS2 PRSS27 PRXL2B PSAPL1 PSAT1 PSMA1 PSMA2 PSMA3 PSMA4 PSMA6 PSMB1 PSMB2 PSMB3 PSMB6 PSMB7 PSMC1 PSMC4 PSMD12 PSMD13 PSMD14 PSMD2 PSMD3 PSMD6 PSME1 PSME2 PSMG1 PTER PTGES3 PTK7 PTPN1 PTPRF PTPRT PTPRZ1 PTX3 PWP1 PYGB PYGL QDPR QPCT RAB11A RAB14 RAB1A RAB21 RAB2A RAB33A RAB3C RAB6B RAB6C RABGGTB RAD23B RAN RANBP1 RAP1B RAP2B RARRES1 RBBP7 RBM25 RBM4B RBMXL2 RBP4 RCN1 RCN3 RCVRN RECQL REEP5 RELN REPS1 RHEB RHOB RLBP1 RMDN1 RNMT ROBO1 ROBO3 ROR2 RP2 RPE65 RPH3A RPIA RPL10L RPL11 RPL12 RPL13A RPL14 RPL15 RPL18A RPL19 RPL22 RPL23 RPL23A RPL24 RPL27 RPL29 RPL3 RPL31 RPL32 RPL35 RPL36 RPL38 RPL39 RPL5 RPL6 RPL7 RPL7A RPL8 RPL9 RPLP0 RPLP1 RPLP2 RPN1 RPN2 RPS13 RPS14 RPS15 RPS17 RPS18 RPS19 RPS20 RPS21 RPS23 RPS25 RPS26 RPS27 RPS28 RPS29 RPS5 RPS6 RPS6KA3 RPS7 RRAGC RRM1 RUFY3 RWDD1 S100A11 SACM1L SARNP SCAMP2 SCAMP3 SCCPDH SCG2 SCG5 SCP2 SCP2D1 SCRN1 SDC3 SDCBP SDF4 SDHB SEC23B SEC24C SEC31B SEC61B SEMA3A SEMA4C SERBP1 SERPINA1 SERPINB9 SERPINF1 SERPINH1 SERPINI1 SETD6 SEZ6 SF3A1 SF3A3 SF3B5 SF3B6 SFN SFRP2 SGTA SH3BGRL3 SHMT1 SHMT2 SIRT2 SKIC3 SKIC8 SLC12A9 SLC16A3 SLC17A7 SLC1A3 SLC1A5 SLC25A13 SLC25A3 SLC25A5 SLC29A2 SLC2A1 SLC30A1 SLC3A2 SLC44A1 SLC44A2 SLC45A2 SLC7A8 SLIT1 SMOC1 SMU1 SMYD5 SNAP29 SNAP91 SNCB SNRNP200 SNRNP40 SNRPC SNRPD1 SNRPD2 SNRPD3 SNRPF SNRPG SNX1 SNX2 SNX6 SORD SPARC SPCS2 SPCS3 SPNS1 SPOCK2 SRI SRM SRP19 SRSF10 SRSF2 SRSF3 SRSF5 SRSF9 SSR3 ST13 ST3GAL2 ST8SIA2 STAM STAM2 STIP1 STK3 STMN1 STOML2 STRAP STRN3 STX7 STXBP1 SUB1 SUCLA2 SUCLG1 SUCLG2 SUGT1 SYNCRIP SYNJ2BP SYP TACSTD2 TAF15 TAGLN2 TALDO1 TBCA TBCB TCP11L1 TFPI2 TGFB1 TGFB2 TGFBI TGM2 THBS1 THBS4 THOC6 THOC7 THUMPD1 TIMM44 TIMM9 TIMP2 TKT TKTL2 TM9SF2 TMCO1 TMED2 TMED9 TMEFF2 TMEM59 TMX2 TNFRSF11B TOM1 TOM1L2 TOMM22 TOMM70 TOP2A TOP3A TPI1 TPM3 TPP1 TPP2 TPR TPT1 TRAPPC4 TRIM28 TRIP12 TRMT61A TSPAN9 TTC21B TTC39B TTYH3 TUBA1B TUBA4A TUBB TUBB3 TUBGCP2 TWF1 TXN2 TXNDC5 TXNL1 TXNRD2 TXNRD3 TYMS TYR TYRP1 U2AF2 UBA1 UBA5 UBAP2 UBE2G1 UBE2H UBE2K UBE2NL UBE3A UBL4A UBQLN1 UCHL1 UCHL3 UCN3 UGP2 UMPS UPB1 UPF1 UQCRC1 UQCRC2 UROC1 USO1 USP14 USP5 USP7 VAC14 VAMP7 VAPB VARS1 VAT1 VBP1 VCP VDAC1 VDAC3 VPS28 VPS29 VPS35 VPS37B VTA1 VWA5A WDR7 WDR77 XAB2 XTBD1 YARS1 YWHAE YWHAH YWHAZ ZFP36 ZMPSTE24 ZNF207 ZNF326 ZPR1
